Paper: PMC3293491
Gene lists read by software from the paper's tables and supplementary files (Rummagene). Names were converted to human gene symbols, whatever the organism studied; row order is not kept.

Column: v1.xml-Table_6-Gene
Genes (12): COQ5 MYOF ELP6 PRKDC SERF2 S100PBP TLCD4 WDR45 NCF4 MAN2A2 AK1 ENTREP3
